Source: Rummagene, which extracts columns of genes from supplementary tables. Genes are given as human symbols even where the study used another organism, and not in the table's order.

Genes (36): SPP1 VTN S100A4 APOH VCAN TNFRSF21 NRP1 LRPAP1 ITGAV KCNJ8 TIMP1 SERPINA5 JAG1 COL3A1 JAG2 LPL PDGFA STC1 OLR1 CCND2 LUM PF4 FGFR1 FSTL1 POSTN PRG2 MSX1 VEGFA THBD PTK2 PGLYRP1 CXCL6 COL5A2 APP VAV2 SLCO2A1
Column: 13059_2022_2651_MOESM5_ESM.xlsx-F-Unnamed_1; 13059_2022_2651_MOESM6_ESM.xlsx-D-Unnamed_2; 13059_2022_2651_MOESM4_ESM.xlsx-H-Unnamed_3
Caption: the transcriptional difference of malignant cells between PTs and TTs. In total, we obtained 1**5**  Additional file 5: Table S4. Differential expression results for all tumor cell clusters, for PT and TT from all tumor clusters, related to Fig. 4

Genes (53): OPTC VIPAS39 DPT FMOD GREM1 LOXL4 COL12A1 P4HA1 EMILIN1 ACAN SERPINH1 ADAMTS3 LOXL1 COL13A1 MMP11 AEBP1 DDR2 COL11A2 COL3A1 CRTAP COL2A1 COL14A1 CYP1B1 SFRP2 TNXB CHADL TGFBR1 SCX ADAMTS2 COL5A1 P3H4 COL5A3 FOXC2 ATP7A COLGALT1 TGFB2 RB1 SERPINF2 LOXL3 COL1A1 COL1A2 COL11A1 PLOD3 LOX LUM NF1 ADAMTS14 PXDN FOXC1 COMP LOXL2 COL5A2 ANXA2
Column: 13059_2022_2651_MOESM6_ESM.xlsx-C-Unnamed_1; 13059_2022_2651_MOESM6_ESM.xlsx-D-Unnamed_4
Caption: and extension in the intravascular space, we focused on endothelial cells (ECs), and obtained 1**6**  Additional file 6: Table S5. Differential expression results for all endothelial clusters and all myofibroblast clusters, and published gene signatures for GSEA, related to Fig. 5

Genes (393): TNR COL18A1 TMPRSS6 ATP7A PRDX4 CD44 ITGAM ADAM12 LAMA1 LOXL1 DDR2 VCAN OLFML2A SPARC COL19A1 ICAM4 ITGAL COL14A1 HAS3 COMP CSGALNACT1 ICAM2 BGN DMP1 LTBP3 TNF ADAMTS19 ITGB1 PHLDB1 ITGA11 JAM2 LOXL4 NDNF COL15A1 CCDC80 MATN4 TMEM38B COL4A5 ITGA9 DCN MMP13 MMP2 FGA ITGB6 BCL3 COL9A3 ITGB3 SCUBE3 HPN COL8A2 ITGB5 COL7A1 NPHS1 MMP19 PRSS2 KIF9 HAS1 SERPINH1 MMP21 FGFR4 SPOCK2 PDGFA CRTAP ADAMTS3 BSG ITGA4 BCAN ICAM3 LOXL2 COL11A1 ANTXR1 CAV1 SCX LAMC1 A2M ITGA1 CFLAR THSD4 CCN1 CHADL ADAMTS14 ADTRP CTSL MMP25 MMP7 PAPLN COL6A1 TLL2 FBLN2 ADAMTSL3 FGG FURIN CTSS TNFRSF1B COL4A4 ABL1 HTRA1 MMP8 LAMB3 PXDN SMOC1 NID1 NR2E1 NOX1 TCF15 ITGAV MMP26 ADAMTS10 PECAM1 LRP1 PHLDB2 WNT3A AGRN LAMC3 FOXF1 ADAMTSL4 EXOC8 FBN1 B4GALT1 APBB2 LOX NTNG1 CLASP1 CTSK TGFBI NOTCH1 GREM1 FN1 NF1 EFEMP2 MMP12 NOXO1 COL5A3 ADAM15 KLK5 JAM3 COL23A1 HSPG2 MADCAM1 ITGA5 CAPNS2 KLKB1 ERO1B ADAMTS15 IBSP ENG ADAMTS9 ITGAX ADAMTS12 ELANE COL27A1 COL9A1 RIC1 KLK2 FLRT2 VCAM1 ITGA8 DSPP WT1 TNXB CTSG CAPN1 LAMB1 TGFB2 SH3PXD2B P4HA1 COL8A1 NPNT CAPNS1 ATXN1L FBN2 FERMT1 CST3 COL1A2 COL6A3 IHH MARCOL ADAMTS17 ACAN LUM FMOD DDR1 COL4A6 GAS6 MMP3 ADAMTS4 TTR QSOX1 ADAM8 PLOD3 APP ITGB8 MMP17 ADAMTS5 COL16A1 KLK7 RAMP2 ADAMTS13 ITGB2 LAMB2 TNC ANXA2 COL10A1 FOXF2 PLG MYH11 ADAMTS7 ELN ADAMTS20 COLGALT1 COL11A2 SFRP2 POMT1 ADAMTSL2 IL6 GFOD2 THBS1 MMP20 OPTC DPP4 COL13A1 FAP DAG1 COLQ RECK HSD17B12 SPINT2 COL9A2 LAMA5 SH3PXD2A COL12A1 TIMP2 MFAP4 KDR LAMB4 ANGPTL7 TNFRSF1A PTK2 GPM6B LCP1 FGB ITGB7 P3H4 ICAM5 SPINT1 ITGA10 SMAD3 ITGA6 SMOC2 MPV17 VIT CDH1 FSCN1 COL6A2 COL17A1 NCAN ETS1 ITGA2B SERPINF2 MATN1 VWA1 COL24A1 COL4A2 WDR72 KAZALD1 FLOT1 MMP9 NFKB2 COL22A1 AGT HAPLN2 TNFRSF11B FOXC2 TGFBR1 ADAMTS18 PDGFRA MMP14 ADAMTS16 SERPINE1 COL4A3 ITGA2 NTNG2 MATN3 MFAP5 ICAM1 TPSAB1 HAPLN1 DNAJB6 MMP24 LAMA2 BMP1 POSTN TEX14 EMILIN1 EGFLAM OTOL1 PDGFB COL2A1 COL5A1 SMPD3 SLC2A10 COL3A1 CLASP2 SULF1 VTN ERO1A LOXL3 FBLN1 HPSE2 TGFB1 SERAC1 ADAM10 SLC39A8 F11R SOX9 SERPINB5 RGCC ITGAD VWF SPP1 MMP1 TIMP1 TLL1 ADAMTSL1 CTRB2 NID2 MMP10 ABI3BP AEBP1 CPB2 MPZL3 ADAMTS1 RB1 MIA COL28A1 VIPAS39 PTX3 ADAMTS2 ADAMTSL5 PDPN MYF5 ERCC2 MMP27 FOXC1 ELF3 PRSS1 GAS2 CAPN2 SPINK5 EGFL6 CTSV MELTF CTRB1 LAMC2 MMP28 KLK4 FBLN5 CAV2 SULF2 WASHC1 ADAMTS8 COL1A1 ITGAE LAMA4 ST7 MMP11 RIC8A SCUBE1 CYP1B1 ITGB4 MMP23B ADAM19 ITGA7 CMA1 LAMA3 CRISPLD2 DPT ECM2 CREB3L1 CCN2 ITGA3 NTN4 MYO1E FGF2 COL5A2 MMP15 CARMIL2 CD47 COL4A1 MFAP2 HAS2 MMP16 ADAMTS6
Column: 13059_2022_2651_MOESM6_ESM.xlsx-C-Unnamed_2; 13059_2022_2651_MOESM6_ESM.xlsx-D-Unnamed_5; 13059_2022_2651_MOESM4_ESM.xlsx-H-Unnamed_6

Genes (120): COL16A1 RHOD PTK2B JAG1 BCL2 LIMS1 MMP12 NF1 THBS1 ARHGAP6 DAPK3 GSK3B SDC4 DUSP22 ABL1 SLK TSC1 CCL21 GREM1 SMAD3 PLEKHA2 IQGAP1 CD36 NINJ1 ONECUT1 SFRP1 CLASP2 CDH13 ITGB1BP1 EPB41L5 EPHA3 VCL PEAK1 MINK1 DAG1 CSF1 PHLDB2 PPM1F ACER2 CEACAM6 PRKCZ CD3E MAP4K4 PTPRJ LIMCH1 CCR7 FMN1 CIB1 ROCK2 PLET1 RAC1 SRC EPHA1 APOD RHOA BST1 SEMA3E FAM107A NRP1 SLC9A1 WNT4 PIK3R1 GFUS LRP1 CCL25 CX3CL1 DDR1 POSTN SERPINE1 HOXA7 FUT1 EMP2 DISC1 AJAP1 RRAS DUSP3 MACF1 BCAS3 DLC1 DMTN PTK2 CDK6 KDR TEK S100A10 THY1 WDPCP ILK PTEN MMP14 NF2 RIN2 NEXMIF CDKN2A HRG PIK3CB BCL6 ADAM15 ONECUT2 ACTG1 GPM6B CASK CLASP1 ROCK1 VEGFA EFNA5 CAMSAP3 MYOC FERMT1 UTRN MYF5 ACVRL1 CORO1C RCC2 PLAU CCL28 LDB1 JUP SKAP1 RASA1
Column: 13059_2022_2651_MOESM6_ESM.xlsx-C-Unnamed_3

Genes (97): HELZ2 PARP9 CASP8 ISG20 DHX58 LPAR6 DDX60 BST2 C1S TRIM5 IL4R HERC6 IRF7 IRF2 B2M USP18 NUB1 STAT2 UBA7 TRIM25 IFITM3 TRIM14 RTP4 HLA-C PARP12 PNPT1 RSAD2 SLC25A28 EPSTI1 IFI44 CD47 MX1 IFI35 PSME2 WARS1 IRF9 TMEM140 PROCR LY6E PSMA3 RIPK2 LAP3 BATF2 IFI30 IRF1 PSMB8 IL7 IFITM2 TRAFD1 OASL CSF1 EIF2AK2 CCRL2 SAMD9 MOV10 IFIH1 IFITM1 LAMP3 ISG15 RNF31 MVB12A TRIM21 NCOA7 TENT5A TDRD7 GBP2 CNP IFI44L PSME1 CASP1 SAMD9L TAP1 GBP4 CMTR1 CD74 PSMB9 SP110 TRIM26 IL15 CXCL10 ADAR CXCL11 LGALS3BP CMPK2 PARP14 NMI ELF1 IFIT3 SELL TXNIP GMPR OGFR OAS1 IFIT2 UBE2L6 PLSCR1 IFI27
Column: 13059_2022_2651_MOESM6_ESM.xlsx-C-Unnamed_4

Genes (200): IL4R CCL2 P2RY14 PNP NAMPT IFIT1 CD38 PNPT1 IL7 CCL5 RBCK1 PLA2G4A GBP4 TOR1B CD40 NCOA3 PIM1 HELZ2 XCL1 JAK2 IRF5 CSF2RB TMT1B BST2 ST3GAL5 STAT4 IFIT2 PSMB8 IFITM3 OAS3 IRF7 STAT3 STAT1 SOCS1 EIF4E3 ISOC1 TDRD7 ST8SIA4 TAPBP PTPN1 HLA-DMA MX1 C1S OASL IFNAR2 PFKP LATS2 PSME1 PTPN2 IL10RA ISG20 SELP ISG15 FCGR1A CD69 PSMB9 HLA-A OGFR ZBP1 IL6 AUTS2 FAS LYSMD2 ADAR CFH OAS2 IFIT3 FPR1 SOD2 FGL2 NLRC5 UPP1 IFITM2 LY6E DHX58 TRIM14 CFB IRF8 ITGB7 SPPL2A TNFSF10 CXCL11 UBE2L6 KLRK1 RAPGEF6 RNF213 CASP4 MYD88 SERPING1 B2M IL2RB PLSCR1 MTHFD2 IFI44L PTGS2 VAMP8 TNFAIP2 PSMA2 RSAD2 TRIM25 ICAM1 SAMHD1 MARCHF1 CMKLR1 CXCL9 PSMB10 XAF1 IRF1 RNF31 GCH1 ARL4A HLA-B RIPK1 PTPN6 SOCS3 MT2A BATF2 NFKB1 IFI35 PARP12 ARID5B HIF1A MVP PSME2 LAP3 PELI1 TAP1 WARS1 SRI CD274 IFI27 CMPK2 NMI CMTR1 BPGM SP110 CDKN1A RIPK2 IFIH1 HLA-DRB1 IFI44 C1R IRF9 IRF2 CXCL10 CD86 MX2 HERC6 DDX60 IDO1 NOD1 PML GBP6 EPSTI1 IFI30 PDE4B IL18BP RIGI IL15 EIF2AK2 TNFAIP6 TRIM21 TRIM26 VCAM1 LGALS3BP CASP3 GZMA LCP2 ZNFX1 PARP14 PSMA3 CCL7 RTP4 IRF4 CIITA STAT2 SSPN SECTM1 SAMD9L APOL6 PSMB2 GPR18 SLAMF7 CD74 BANK1 IL15RA USP18 TXNIP VAMP5 SLC25A28 NUP93 CASP8 HLA-G HLA-DQA1 TNFAIP3 CASP7 CASP1 TRAFD1 NFKBIA BTG1
Column: 13059_2022_2651_MOESM6_ESM.xlsx-C-Unnamed_5; 13059_2022_2651_MOESM4_ESM.xlsx-H-Unnamed_1

Genes (200): TNIP2 SERPINB2 MARCKS CXCL1 GADD45A IL15RA F2RL1 PHLDA2 ACKR3 SLC2A6 KLF6 ETS2 IER5 ZFP36 FJX1 FOS NFKBIE SLC16A6 IRF1 NAMPT EGR2 INHBA PMEPA1 SOCS3 SERPINE1 RELA KLF10 MAP3K8 IRS2 ZC3H12A CCN1 G0S2 SPSB1 LITAF TRAF1 NR4A1 NFKB2 SDC4 PANX1 TNFSF9 PFKFB3 SMAD3 DUSP5 DUSP4 IL6ST SLC2A3 TRIB1 TNIP1 PLK2 REL EGR1 PTGS2 PDE4B PER1 MCL1 CEBPB SQSTM1 CXCL2 LIF PLAUR FUT4 LAMB3 TNFAIP3 GFPT2 HES1 DNAJB4 EHD1 CCL4 NFE2L2 NFAT5 RNF19B GEM AREG TNFAIP2 TNFRSF9 CCL2 ABCA1 SAT1 CEBPD PLPP3 IFIT2 TNFAIP8 SIK1 CXCL11 DUSP2 PLAU CXCL3 B4GALT1 SGK1 MAFF IL7R IER2 ID2 HBEGF SNN TLR2 JUN EDN1 ATP2B1 IL6 PTPRE BCL6 BIRC3 PHLDA1 BIRC2 PTGER4 TAP1 IFIH1 CD83 KLF2 RIPK2 NFIL3 JUNB JAG1 TUBB2A CD80 DUSP1 LDLR EFNA1 CCL5 CFLAR KYNU FOSL2 PLEK CSF2 SOD2 STAT5A CSF1 PTX3 TNFAIP6 IFNGR2 MSC TNF MYC TNC EIF1 MXD1 IL18 TSC22D1 MAP2K3 CCRL2 CCL20 PNRC1 CDKN1A SERPINB8 TIPARP IL12B NINJ1 VEGFA CCNL1 RHOB TANK IL1B KDM6B CCND1 B4GALT5 NR4A2 KLF4 PDLIM5 CD44 CLCF1 YRDC FOSB FOSL1 NFKBIA BCL3 GCH1 GPR183 F3 RELB ZBTB10 BCL2A1 ICOSLG NR4A3 OLR1 DRAM1 RIGI DENND5A TRIP10 NFKB1 ICAM1 IL23A BTG1 CD69 EGR3 GADD45B CXCL6 BTG3 IER3 CXCL10 SPHK1 RCAN1 ATF3 TGIF1 BHLHE40 IL1A PPP1R15A BMP2 KLF9 BTG2
Column: 13059_2022_2651_MOESM6_ESM.xlsx-C-Unnamed_6; 13059_2022_2651_MOESM6_ESM.xlsx-D-Unnamed_1

Genes (200): GEM CALU NOTCH2 SPARC PLOD1 SPOCK1 ITGA5 BDNF DPYSL3 SERPINE1 PRSS2 PDGFRB FBN2 APLP1 MATN2 COL16A1 TGFB1 RGS4 ITGA2 FBLN2 IL15 TFPI2 GLIPR1 MXRA5 COLGALT1 ID2 CTHRC1 FUCA1 COL8A2 ENO2 LOX SDC4 COL4A1 PRRX1 GPX7 COL5A3 LRRC15 CADM1 POSTN GPC1 NT5E TAGLN PFN2 MYLK MMP3 CD59 TNC SNAI2 CD44 FOXC2 DCN DKK1 WNT5A SERPINE2 LUM COL7A1 SFRP1 CALD1 CAP2 LAMA3 FSTL3 BMP1 OXTR VIM LAMA1 ITGAV IGFBP3 PPIB PTHLH VEGFC CXCL12 PMP22 CXCL1 IGFBP4 COL5A1 MAGEE1 COL11A1 CRLF1 TPM1 FN1 COL5A2 PCOLCE2 ECM2 TPM2 FBN1 FGF2 SFRP4 VCAM1 ADAM12 GADD45B SLC6A8 LOXL2 PTX3 SLIT2 NID2 THBS1 NNMT CDH2 CCN1 EMP3 AREG CCN2 SNTB1 CXCL6 SPP1 RHOB FSTL1 ITGB5 THBS2 SAT1 MATN3 INHBA TNFAIP3 GREM1 COL6A3 IL6 LOXL1 TNFRSF11B NTM MYL9 TPM4 SGCB PVR BASP1 MGP TGM2 GAS1 MMP2 LAMC1 LRP1 FAP THY1 ELN GADD45A P3H1 FAS BGN DST ITGB1 LGALS1 MCM7 LAMA2 COL1A1 CDH11 CXCL8 FMOD VEGFA FBLN1 FERMT2 JUN SGCG CAPG FZD8 SGCD MEST DAB2 QSOX1 COL3A1 PLOD3 COL4A2 IGFBP2 TGFBR3 COL1A2 SERPINH1 TGFBI IL32 MMP14 CDH6 PMEPA1 EFEMP2 HTRA1 PCOLCE ACTA2 LAMC2 SLIT3 TIMP3 PLOD2 ITGB3 WIPF1 ECM1 SDC1 ANPEP TNFRSF12A COPA COMP EDIL3 FLNA TIMP1 MSX1 MMP1 COL6A2 FBLN5 PLAUR GJA1 COL12A1 PDLIM4 SCG2 ABI3BP VCAN MFAP5
Column: 13059_2022_2651_MOESM6_ESM.xlsx-D-Unnamed_3; 13059_2022_2651_MOESM4_ESM.xlsx-H-Unnamed_4

Genes (200): PC FBP2 HMMR BIK B4GALT7 TGFBI CDK1 HAX1 ALDOA TXN GYS2 PDK3 COPB2 MIF NOL3 B3GAT3 VLDLR GYS1 IER3 ECD NDUFV3 HDLBP QSOX1 CACNA1H DSC2 LDHA PFKP STC2 VEGFA GOT1 ME2 PLOD1 HS6ST2 ZNF292 GFUS COL5A1 EXT2 SDC3 MPI CITED2 ABCB6 HS2ST1 KDELR3 GMPPA EGFR PPIA COG2 ELF3 MDH1 PKP2 B3GAT1 GUSB SLC35A3 SLC25A10 ALDH7A1 PLOD2 NSDHL MERTK TPBG XYLT2 PYGL DPYSL4 HSPA5 AURKA IL13RA1 FAM162A PGAM1 GALK1 B3GALT6 TPI1 RBCK1 RRAGD ERO1A TALDO1 SDC2 SDHC PPFIA4 MDH2 MET B4GALT4 G6PD P4HA1 PGK1 IRS2 NDST3 POLR3K PMM2 AGL DEPDC1 ADORA2B PKM GALE DDIT4 PSMC4 CHST2 NANP LHPP CLDN3 ARTN CXCR4 SOD1 SDC1 TPST1 CLN6 KIF2A LDHC CAPN5 IGFBP3 FUT8 IDUA PGAM2 SRD5A3 P4HA2 AKR1A1 TGFA SLC16A3 AK4 CHPF ENO1 PGLS ANKZF1 VCAN B3GNT3 CHPF2 NASP CHST6 GLRX GCLC TFF3 GOT2 CENPA DCN ALDOB GFPT1 ISG20 AGRN GPC4 KIF20A CHST12 MED24 PFKFB1 ALG1 STMN1 GALK2 RPE SOX9 GNPDA1 GPR87 PHKA2 FKBP4 CHST4 GNE ANGPTL4 SLC37A4 SAP30 DLD AK3 PAM CLDN9 PAXIP1 EFNA3 GLCE EXT1 BPNT1 CD44 MIOX SLC25A13 HOMER1 PRPS1 GAPDHS GPC3 LHX9 EGLN3 STC1 TKTL1 CTH PGM2 PPP2CB ARPP19 GAL3ST1 HK2 ALDH9A1 IDH1 B4GALT2 GMPPB ME1 ENO2 RARS1 CASP6 UGP2 CYB5A MXI1 LCT SPAG4 NT5E GPC1 ANG B4GALT1 PYGB CHST1
Column: 13059_2022_2651_MOESM4_ESM.xlsx-H-Unnamed_2
Caption: cells in PTs (n = 7689), TTs (n = 7129) and ARTs (n = 1**4**)  Additional file 4: Table S3. Differential expression results for all myeloid cell clusters, for PT and TT from all TAMs clusters, and published gene signatures for GSEA, related to Fig. 3

Genes (230): DYNC1I1 ACTR1B PSAP CYBA CD1D HLA-B RAB5B HLA-DQB1 PSMA5 HLA-DOB KIF3B IFI30 CD209 SEC24B CTSF PSMD7 ITGB5 CLTC CD74 AP1G1 SNAP23 KIF18A ACTR1A CLEC4A MARCHF8 TRAF6 CTSV HLA-A PSMC5 HLA-DRB3 RAB35 AP3D1 IKBKG CYBB CANX SEC24D DYNLL2 PSME3 PSMA8 SEC13 PSMB5 CD68 DYNC1H1 BCAP31 PSMA2 PSMA3 HLA-DMB AZGP1 DCTN3 TAPBPL SEC31A KIF2B HLA-DRB5 PSMB10 CD1B RFTN1 AP2A1 KIF23 ERAP2 DNM2 IDE MARCHF1 KLC1 KIF26A MFSD6 PSMB6 SLC11A1 ITGAV CAPZB HLA-DMA NOD2 KIF15 CHUK TREX1 PSMD1 PSMD5 MR1 PSMD14 WAS KIF2C AP1B1 PSMC2 DCTN1 KIF11 CTSD B2M VAMP8 CTSH RAB8B KIF22 DCTN6 HLA-G PSMD11 PSMD8 KIF4A LGMN CAPZA2 PSMD9 AP1S2 CCL21 DYNC1I2 CALR HLA-F RELB HLA-DQB2 DCTN4 DYNLL1 HLA-DRB1 PSMB1 HLA-C DYNC1LI1 KIF3C PSMC3 RAB3B RAB33A YTHDF1 CAPZA3 HLA-E LNPEP SH3GL2 AP2S1 HLA-DRA ACTR10 PSMB8 CCR7 RACGAP1 AP1S3 FCGR1A LILRB2 KIF3A AP2M1 PSMB4 RAB27A DCTN2 RAB4A RAB34 PSMD2 CTSL FCER1G PSMA6 RAB3C PSME2 VAMP3 TAPBP FGL2 KIF2A IKBKB SAR1B PSMA4 AP1S1 RILP CCL19 HLA-DPA1 SPTBN2 RAB6A PDIA3 PSME4 PSMB9 CD1E NCF1 CLEC4M PSMB7 PSMD12 ACE CENPE HLA-DOA CD8A KIF4B PSMB3 PSMA1 PSMD10 TAP2 PSMD4 OSBPL1A CD207 RAB10 PSMC1 PSMB2 DYNC1LI2 ARF1 PSME1 KLC2 ABCB9 AP1M2 AP2A2 PSMC6 TAP1 SEC24C CTSE PSMC4 CD1C THBS1 HLA-DQA2 HFE LAG3 CTSS CD1A KIFAP3 CAPZA1 PIKFYVE AP3B1 NCF4 AP2B1 CD36 SEC23A ATG5 PSMD13 FCGR2B SEC24A NCF2 CLTA ICAM1 RAB7A PSMD6 PSMD3 DCTN5 PYCARD PSMA7 PSMF1 HLA-DRB4 HLA-DQA1 HLA-DPB1 RAB32 PSMB11 ERAP1 TREM2 SEC22B NOD1 KIF5A AP1M1
Column: 13059_2022_2651_MOESM4_ESM.xlsx-H-Unnamed_5

Genes (68): COCH COMP PCOLCE DDR2 MMP13 COL6A1 PODN DDR1 LACRT SPARC PDGFB P3H4 ITGB1 PAK1 ITGA3 SPARCL1 ITGA11 LUM GP6 NID2 C1QTNF1 COL5A3 ITGA9 TGFBI AEBP1 CTSL LRRC15 MRC2 MUSK ACHE CTSS ADAM9 CRTAP SMAD4 PCOLCE2 ECM2 SMAD3 MMP12 HSD17B12 ITGA1 COL6A2 ANTXR1 CD44 CTSB CCBE1 THBS1 PPIB COL14A1 SMAD7 SERPINH1 DSPP ITGA2 NID1 RELL2 CTSK USH2A VWF P3H1 ITGA10 DCN PDGFA ADGRG6 FN1 CHADL LOX ADGRG1 ASPN MMP9
Column: 13059_2022_2651_MOESM4_ESM.xlsx-H-Unnamed_7

Genes (200): ARPC3 APOBEC3G CTSD RHOA HMGN2 UCP2 PSMA3 UBE2V1 SLAMF7 CAP1 MYL12B ATP5MC2 GZMH RAN CCL4 NDUFA13 IFI6 PRDM1 ATP5F1A TNFRSF1B STAT1 HNRNPF IL2RB DDOST UBXN1 M6PR SPCS1 PRR13 WDR1 CAPZB PSMA5 FKBP1A ANAPC16 BUB3 SRP14 ARPC5 HLA-DRA PSMA2 GZMB TSPO PTPN6 EIF3H SUB1 XRCC5 EWSR1 MT2A YWHAE ANXA5 SURF4 S100A11 LDHB MAT2B ISG15 ACTR3 GBP2 COPE CD38 RAB27A MOB1A CYBC1 HLA-DRB5 CCL4L1 ATP5F1B HLA-DPA1 CLIC1 LAT EDF1 KLRD1 DENND2D PRELID1 ATP5MC3 COX7C BRK1 IFNG RAC2 HLA-DRB1 ATP6V0E1 PTPN7 RPN1 COTL1 COX6C SLC25A5 HAVCR2 U2AF1 HLA-DPB1 PDCD1 CD27 MAP4K1 XRCC6 INPP4B PRDX1 ECH1 CYRIB ATP5MG UBE2L6 PRKAR1A GZMA SHISA5 CDK2AP2 NONO ARL6IP1 LY6E SASH3 ARPC4 CTSC CD164 PSME2 RNASEK PSTPIP1 ARL6IP5 EIF3C PKM HMGB2 CCNDBP1 HINT1 ARPC1B GMFG RBPJ HCST SOD1 PYHIN1 LCK IDH2 PPP1CA CCL3 HMGN1 ANXA6 GIMAP7 PLAAT4 OST4 COX7A2 GSTP1 LASP1 MIF CASP4 PRF1 SIT1 ELOB SNRPD2 SH2D1A EIF4H COX6A1 PGAM1 PARK7 PSMB1 PPIB CALM3 CSNK2B CTSW IRF9 SRP9 IKZF3 ATP5F1C ETNK1 PSMD8 TUBB TAP1 LCP2 CBX3 COX8A PSMB9 TPI1 PSMB10 PSMB4 CNOT9 PSMB8 GIMAP4 TIGIT TRMT112 ITM2A GPI GBP5 APOBEC3C ANP32E PSMA6 GABARAP S100A4 SUMO2 ANXA2 PSMA7 GNG5 SNRPB EID1 SH3KBP1 TRAF3IP3 CXCR6 COX5A CHCHD2 CD63 NDUFB8 LSP1 SSR4 IFI16 C11orf58 ANKRD10 PSMB3 LYST SIRPG PSMA1 NKG7
Column: 13059_2022_2651_MOESM3_ESM.xlsx-C-Unnamed_1
Caption: studies have observed dramatic reduction of tumor thrombus in ccRCC patients after ICB therapy [2**3**]  Additional file 3: Table S2. Differential expression results for all lymphoid clusters, differential expression results for CD8+ T cell clusters, CD8-C1 related gene signatures, and progenitor/terminally exhausted signature scores for all CD8+ T cells, related to Fig. 2

Genes (86): ZFP36L2 PPP2R5C TCF7 TGFB1 RPLP2 TNFAIP8 NABP1 PIK3IP1 FXYD5 STAT4 GZMM IL7R MYBL1 RPL32 FKBP11 HEXIM1 CCR7 GLIPR1 NEU1 JUN MCUB TNFSF14 GPR183 FAM177A1 PPP1R10 KLRB1 BTG1 HSPA1B RPL34 SARAF BTG2 HSP90AB1 FAM133B FOXP1 TNF THEM4 TSC22D3 ANXA1 CD52 RPS12 HSPA8 CD226 SPOCK2 DNAJB1 TNFRSF25 HSP90AA1 FLT3LG SC5D HSPH1 INTS6 JUND ARL4C TNFAIP3 RORA TLE4 EML4 SMAD7 YME1L1 PDE4B KLF2 HSPA1A CDC14A PTGER2 CD40LG PLK3 PARP8 JUNB RPL39 CCNH RGCC TXNIP TENT5C ZC3HAV1 ID2 CD69 TOB1 ERN1 MBP HSPD1 DNAJA1 AMD1 PTGER4 GNLY HSPA6 ZFAND2A LYAR
Column: 13059_2022_2651_MOESM3_ESM.xlsx-C-Unnamed_2

Genes (405): VEGFA BMP2 CALCA EDN2 EGFR TBXA2R PYY GRP C5AR1 CEACAM1 PLG TNFRSF11B NPR3 NECTIN1 PDGFRA KIT WNT5A NRTN MDK TNC TNFRSF10A FCGR2A PTGIR HGF CD99 CD72 PDGFA IGF2 NRP2 CCL11 NRP1 INSL3 GPR37 ADORA2A COL18A1 CDH1 IFNG CCR2 PTPRC CSF1 COL6A3 RSPO3 NRG2 TIMP1 TGFB2 GH1 COL21A1 ESAM ICOSLG CRLF2 COL26A1 PROS1 TNFSF15 DPP4 LEFTY2 PDGFRB HLA-E BTC FGFR3 COL4A4 EREG SCGB3A1 MADCAM1 GRIN2A CXCL10 GRIN2D NCR3 EFNA4 GPR19 ACKR3 VIP FN1 IFNA5 PGRMC2 LGR4 CXADR EPHA4 NTF3 EDA GHRHR CD80 F11R IL6 BMP8B CD40LG SAA1 CXCR3 TNFSF12 TNFRSF10C CSPG4 PLXNB2 CCL7 APP ADGRG5 NOTCH2 CD47 CXCL12 COL8A2 RLN2 COL2A1 AGT VCAM1 SCT BDNF COL5A1 ARTN CD2 CRTAM LRP5 COL14A1 COL4A5 NECTIN2 XCL1 COL6A1 TEK FGF17 CCL19 CXCL8 LAMA3 CCR4 FGFR4 ANXA1 IFNL1 CXCL3 L1CAM CD44 COL11A2 SEMA7A POMC EPOR CD40 INHA GPR75 FCER2 EPHB1 PVR PPBP IL4 MET FGF18 TNFRSF13C ACE2 EFNA5 FLT4 TNFRSF1A TNFRSF13B ICAM2 CD46 MIF PF4 WNT2B NTRK1 FLT1 COL1A2 CD96 NOTCH4 FZD9 FLT3 EPHA1 SPP1 TNFRSF10B CCL4L2 LHB PDCD1 FAM3C NPR2 SEMA4A CCL3 ANGPT2 CCL16 COPA COL12A1 WNT3 MSTN LAMP1 FGFR1 CORT CLEC2B COL7A1 CCL22 GDF9 EGF GALR2 CCRL2 WNT2 NRG1 COL6A2 TNFRSF8 TNFSF10 VTN CALCB EPHB2 HLA-DRB1 COL4A2 EPHA3 ERBB3 CADM3 CCL3L1 COL9A1 TGFB3 IL15 NCAM1 CCL4 CSF3 PLAUR GPHA2 COL27A1 DSC2 CCR6 KNG1 VEGFD FGF2 ADRB2 LTBR WNT7A TNFSF18 JAM2 CCR10 CD6 TG LAIR1 TSLP NAMPT ADORA3 PTGER3 CTLA4 IL1B LGALS9 HLA-F KLRG2 LAMC1 MMP2 SELL PLXNC1 DLL4 FBN1 C3 CCL2 PLXNB1 VWF FGF5 GRN SEMA3E NPR1 NGFR RLN1 CXCL5 IFNB1 CD200 LTA FGF1 CMKLR2 CD226 EPHB6 SELP TIGIT LRP1 COL24A1 TNFRSF17 ADORA1 EFNA1 COL9A2 GRIN2B EPHA2 CCL5 EFNB2 C5 HLA-DPA1 SIRPA F2 COL5A2 AXL TGFB1 FGFR2 TFRC COL22A1 ADORA2B MST1 CXCL11 FPR3 LRP6 SPN BMP7 CXCR1 FZD6 PTN PECAM1 CCL21 COL5A3 ERBB4 F10 COL20A1 ACKR1 CSF1R CGA LEFTY1 TTR HLA-G CXCL2 COL8A1 COL4A6 CCR5 CALCR COL15A1 EFNA3 MERTK PODXL CCL8 APELA HLA-DQB2 GALR3 TNFSF13 JAG1 CXCR2 COL16A1 CCR7 CD27 GDF11 JAM3 COL9A3 CX3CR1 PRL ALOX5 TNFSF11 WNT1 TNFRSF6B COL13A1 TNFRSF1B VSTM1 TNFSF9 OXT ICAM4 SELE NOTCH1 CXCR6 LILRA4 HLA-DPB1 HLA-C CADM1 CD48 CSF2 KIR2DL3 CD55 KISS1 THBS1 PTHLH ADGRV1 BTLA WNT4 CD52 CD160 HLA-B FZD7 APLNR NOTCH3 FGF7 IDE NGF OMD ADCYAP1 CCR1 TNFSF14 EPHB4 CD74 COL28A1 TNFSF4 COL4A1 COL10A1 TNF COL4A3 VGF ICAM1 AVP IGF1 EPHB3 IL16 PDGFB KLRB1 NRG3 KDR COL3A1 CXCL1 TYRO3 GPR42 COL17A1 DLL1 FFAR2 CMKLR1 GAL GDNF ADGRL1 PLD2 COL1A1 IL13 CD70 FPR2 ACKR2 THY1 COL19A1 ICAM3 CD1D EFNA2 FAS CD28 HLA-A
Column: 13059_2022_2651_MOESM7_ESM.xlsx-A-Unnamed_4; 13059_2022_2651_MOESM7_ESM.xlsx-B-Unnamed_4
Caption: to identify putative signaling between different cell populations via known receptor-ligand pairs (Additional file **7**)  Additional file 7: Table S6. Ligand-receptor means and p-values for all cell interactions in ART, PT and TT (from CellPhoneDB v2.0) and created gene signatures, related to Fig. 6

Paper: PMC8969307 (part 1 of 2)
